Paper: PMC4456775
Source: Rummagene, which extracts columns of genes from supplementary tables. Genes are given as human symbols even where the study used another organism, and not in the table's order.

Column: 12918_2015_Article_167.nxml--Salient_gene_s
Caption: addiction [22–28]. Nicotinic acetylcholine receptor genes were widely explored for alcohol and nicotine addiction [29–**4**]  Overlapping genes for networks of nicotine, alcohol and opioid addiction; focus genes from literature are boldedMoleculeERK1/2DRD2TAP1SAAPSMB9TAPBPELF3TAC1CLEC11ASMPD2CXCL3P2RY6PSMB10AKAP13TLR6CRHR1CD244CXCL5CCL21GMFG
Genes (12): NCK2, WLS, CYP2B6, DRD4, BDNF, DRD1, PDYN, CNR1, OPRM1, CREBBP, DRD2, KCNG2

Column: 12918_2015_Article_167.nxml--A_Opioids_Alcohol
Genes (37): CCL22, ELANE, IER3, CXCL2, CXCL5, TNFSF15, GRK2, FPR2, IL1A, IL1R1, KLF6, TLR6, TAPBP, P2RY6, CXCL3, PSMB10, TAP1, TAC1, AKAP13, CC2D1A, TNFSF11, SMPD2, GMFG, F2RL1, CD244, ARF6, PSMB9, CLEC11A, CCL21, TLR1, ELF3, LTF, STAB2, TSC22D3, TRPC6, SH3GLB2, F2R

Column: 12918_2015_Article_167.nxml--C_Opioids_Alcohol_Nicotine
Genes (19): PSMB9, P2RY6, TAC1, CD244, ELF3, TAP1, TAPBP, HSPD1, AKAP13, CXCL5, SMPD2, CLEC11A, TLR6, GMFG, CXCL3, PSMB10, CCL21, ARRB2, GPRASP1

Column: 12918_2015_Article_167.nxml--Unnamed_4
Genes (16): CLEC11A, GMFG, TAP1, CXCL3, PSMB10, SMPD2, TAPBP, TLR6, CXCL5, TAC1, CD244, PSMB9, AKAP13, CCL21, ELF3, P2RY6
